Paper: PMC12223067 (part 1 of 3)
Source: Rummagene, which extracts columns of genes from supplementary tables. Genes are given as human symbols even where the study used another organism, and not in the table's order.

Column: 41467_2025_60987_MOESM1_ESM.pdf-7-1_0
Genes (9): APLF, ASNS, BLK, COL9A3, EPOR, IL5RA, SOCS6, TRIT1, ZBP1

Column: 41467_2025_60987_MOESM3_ESM.xlsx-Etanercept-Unnamed_0
Genes (32): ACP7, ATP6V1C2, BLK, CD19, CD22, CHRNA10, CLEC17A, COL23A1, CR2, FANCG, FCMR, FCRL1, FCRLA, GRM1, H3C10, MMP9, MS4A1, NIBAN3, PAEP, PARP15, PAX5, RAD52, SIGLEC15, SNX22, SPIB, STAG3, STAP1, TCL1A, TLR10, TMPRSS4, TNFRSF13C, VPREB3

Column: 41467_2025_60987_MOESM3_ESM.xlsx-Tocilizumab-Unnamed_0
Genes (85): AADACL2, ACACB, ACSS2, ADHFE1, ALDH3A1, ALOX15B, ASPRV1, BICDL2, BNIPL, C1orf116, CDHR1, CDS1, CHP2, CNFN, COL17A1, CPA4, CR2, CST6, CTSV, CYP4F22, DCT, DEGS2, DGAT2, DMKN, DSP, DUSP5, ELMOD1, ELOVL6, EPPK1, ETV5, FASN, FXYD3, GGT6, GJB3, GPAM, HBG1, HPD, IL18RAP, KCNK12, KLK10, KLK11, KRT10, KRT15, KRT17, KRT80, LIPM, LTF, LY6D, LYPD3, MLXIPL, MPZ, NCCRP1, NEIL1, OTOA, OTOF, PDE8B, PERP, PKP1, PKP3, PLA2G4F, POF1B, PPP1R9A, PRSS8, PRX, RET, RNF157, S100A1, S100A14, S100A2, SAA2, SBSN, SDR16C5, SERPINB2, SFN, SFRP5, SLC2A4, SLC38A6, SLURP1, SPINK5, SULT2B1, TCL1A, TINCR, WNT6, WNT7B, ZNF750

Column: 41467_2025_60987_MOESM3_ESM.xlsx-Rituximab-Unnamed_0
Genes (37): AHSP, ANGPT4, BGLAP, BLK, C4orf50, CA1, CA6, CD22, CKB, CLEC17A, COL11A2, CR2, FCRL1, FDCSP, HBD, ITGA8, KCNA5, KCNAB1, KRT15, LTF, MYOC, MYOZ2, NOS2, PGAM2, PHACTR3, PLN, PPP1R14A, PRR4, PTCHD1, RAP1GAP, RERGL, RRAD, SLC4A11, TCL1A, TNFRSF13C, TP73, VPREB3

Column: 41467_2025_60987_MOESM5_ESM.xlsx-Figure_2a_-_DEGs-Gene
Genes (2184): A1BG, A2ML1, AAR2, ABCA8, ABCA9, ABCB11, ABCC10, ABCC11, ABCC2, ABCG4, ABCG5, ABHD11, ABHD12, ABHD12B, ABHD16A, ABHD18, ABHD5, ABI3BP, ABLIM1, ABLIM3, ABO, ACACA, ACACB, ACADL, ACAP1, ACHE, ACKR1, ACKR2, ACLY, ACOT1, ACOT11, ACOT13, ACOT7, ACP2, ACP7, ACSBG1, ACSL1, ACSS2, ACTA2, ACTB, ACTMAP, ACVR1C, ADA2, ADAMTSL2, ADAP2, ADARB1, ADCY2, ADCY5, ADGB, ADGRD1, ADGRE3, ADGRF1, ADGRG1, ADGRG3, ADGRL3, ADGRL4, ADH1A, ADH1B, ADH1C, ADH5, ADHFE1, ADIPOR2, ADIRF, ADM5, ADPGK, ADRA1B, ADRA1D, ADRA2B, ADRA2C, AFAP1L1, AFDN, AGAP1, AGBL2, AGMAT, AGTR1, AHCTF1, AHSP, AIF1, AIF1L, AK5, AK7, AKAP1, AKAP5, AKR1A1, AKR1B10, AKR1B15, AKR1C1, AKR1C2, ALAS2, ALDH1L1, ALG10, ALKAL2, ALLC, ALOX12, ALOX5, ALX1, AMDHD2, AMIGO2, AMPD3, ANGPT2, ANGPT4, ANGPTL5, ANGPTL7, ANKDD1A, ANKRD44, ANKRD46, ANO2, ANXA3, ANXA9, AOC3, AP1G2, AP1S2, AP2S1, AP3B1, APBA3, APCDD1, APLP1, APOBEC3B, APOBEC3F, APOC2, APOD, APOH, AQP10, AQP6, ARF6, ARFGEF3, ARG2, ARHGAP18, ARHGAP30, ARHGAP4, ARHGDIB, ARHGEF1, ARHGEF10, ARHGEF12, ARHGEF25, ARHGEF26, ARHGEF35, ARHGEF37, ARHGEF39, ARID3A, ARID5A, ARL13B, ARMCX1, ARMH1, ARPC1B, ARPC2, ARPC3, ARRB2, ARRDC1, ARRDC5, ARSF, ART4, ARVCF, ARX, ASCL2, ASF1B, ASGR1, ASPA, ASPRV1, ASTL, ATAD2, ATAD5, ATF3, ATF5, ATF7IP2, ATG4C, ATG7, ATOH8, ATOX1, ATP13A2, ATP1A2, ATP1B2, ATP5F1E, ATP5MF, ATP6V1C2, ATP6V1D, ATP6V1F, ATP9A, ATPAF2, ATXN2L, AURKC, AZGP1, AZU1, B3GALT2, B3GAT3, B4GALT7, BAG3, BAG5, BAK1, BANK1, BATF, BAX, BBS10, BCAM, BCAS4, BCHE, BCKDK, BCL2L1, BCL2L12, BCL2L2, BCL6, BEND2, BEX1, BGLAP, BICDL2, BIRC5, BLK, BLM, BLNK, BMF, BMP2K, BMP3, BMP5, BMP6, BMX, BNC1, BOK, BOLA2, BOLA2-SMG1P6, BOLA2B, BORCS5, BORCS8-MEF2B, BPIFB2, BRDT, BRF2, BRI3, BRMS1L, BSCL2, BTK, BTLA, BTN3A1, BTNL2, BTNL8, BTNL9, BUB1, C10orf71, C11orf24, C11orf86, C12orf42, C12orf43, C16orf90, C19orf33, C19orf81, C1QTNF1, C1QTNF9, C1orf162, C1orf21, C1orf226, C1orf53, C22orf42, C2CD2, C2CD4A, C2orf68, C4orf33, C5orf24, C6, C6orf118, C7, C8orf33, C8orf74, CA1, CA10, CA2, CA3, CA8, CAB39L, CABCOCO1, CABLES1, CACNA1F, CACNA1H, CACNA1S, CADM2, CADM4, CALB2, CALCOCO1, CALD1, CAMK2G, CAMK2N1, CAMK2N2, CAP2, CAPN11, CAPN12, CAPS2, CAPZA1, CARD9, CARMIL2, CASC3, CASP6, CASQ2, CATSPER1, CATSPER2, CAV3, CAVIN1, CAVIN2, CBFB, CBX7, CC2D1B, CCDC121, CCDC126, CCDC148, CCDC167, CCDC187, CCDC190, CCDC22, CCDC3, CCDC57, CCDC62, CCDC78, CCDC83, CCDC85C, CCDC86, CCKAR, CCL17, CCL2, CCL25, CCL7, CCM2, CCNB2, CCNB3, CCNE1, CCNI, CCNJL, CCNP, CCR5, CCR6, CCR7, CD177, CD180, CD19, CD22, CD226, CD27, CD28, CD33, CD37, CD3G, CD48, CD5, CD52, CD53, CD5L, CD6, CD68, CD7, CD72, CD79A, CD79B, CD83, CD84, CDC42EP3, CDC42SE2, CDC5L, CDCA5, CDCP2, CDH12, CDH19, CDHR3, CDKL5, CDKN2B, CDO1, CDT1, CDX1, CEACAM19, CEACAM21, CEBPE, CECR2, CELSR2, CENPA, CENPB, CENPK, CENPM, CENPN, CENPO, CEP135, CEP170, CEP20, CEP43, CEP55, CFAP119, CFAP263, CFAP46, CFAP70, CFL2, CGAS, CGN, CHCHD10, CHEK1, CHFR, CHGB, CHL1, CHMP4C, CHODL, CHST7, CHTF8, CIAO2A, CIB1, CIDEA, CIDEC, CIITA, CIMIP6, CIROP, CIROZ, CISH, CKB, CKLF, CKMT2, CKS2, CLCNKA, CLDN1, CLDN12, CLDN16, CLDN19, CLDN4, CLDN5, CLDN7, CLEC17A, CLEC2D, CLEC5A, CLEC7A, CLMB, CLN3, CLN6, CLSPN, CLVS2, CMC2, CMTM2, CMTM5, CMTM7, CNDP2, CNKSR2, CNMD, CNN1, CNOT12, CNOT8, CNPY3, CNR2, CNTD1, CNTF, CNTFR, CNTN2, CNTN4, CNTNAP2, CNTROB, COBL, COL11A2, COL21A1, COL23A1, COL4A5, COL4A6, COLGALT2, COMMD9, COQ2, CORIN, CORO1B, CORO2B, CORO6, CORO7, COTL1, COX5A, COX6B1, COX8A, CPA2, CPA4, CPAMD8, CPE, CPLX2, CPNE6, CPSF1, CPSF3, CRCP, CRIM1, CRIP1, CRIP3, CRK, CRTAM, CRYBB1, CSDC2, CSK, CSPG4, CSPG5, CSRP1, CSRP2, CST6, CSTB, CTNNBIP1, CTRB1, CTSB, CTSD, CTSE, CTSV, CTSZ, CWF19L1, CX3CL1, CXCL13, CXCL16, CXCL5, CXCR1, CXCR2, CXCR5, CYBC1, CYBRD1, CYGB, CYP26B1, CYP27B1, CYP2E1, CYP3A4, CYP4B1, CYP4F3, CYP4Z1, CYSLTR2, CYTH1, CYTIP, DAAM2, DAB2IP, DACT3, DAPK1, DARS2, DBF4, DBNL, DCAF12, DCANP1, DCK, DCN, DCUN1D3, DDX11, DDX53, DEDD2, DEF6, DEFA1, DEFA3, DEFA4, DENND1B, DENND2C, DENND4A, DENND4B, DENND6B, DEPDC1B, DEPDC5, DEPP1, DES, DGAT2, DGKA, DHCR24, DHCR7, DHODH, DHRS11, DHRS9, DHRSX, DIMT1, DIXDC1, DKK1, DLG5, DLGAP3, DMD, DMPK, DMRT2, DMRTC1, DMTN, DMXL2, DNAH11, DNAH17, DNAH8, DNAI7, DNAJA3, DNAJB13, DNAJB2, DNAJC4, DNAJC5B, DNAJC6, DNMT1, DOCK10, DOCK2, DOCK3, DOCK8, DOCK9, DOK2, DONSON, DOP1B, DPAGT1, DPEP2, DPP4, DPPA2, DRAM2, DRC9, DRP2, DSCAM, DSG2, DSN1, DSTN, DTHD1, DTNB, DTX1, DTX2, DUOXA2, DUSP4, DUXA, DYRK4, E2F1, E2F5, EAF2, EBF2, ECHDC3, EDN1, EEIG2, EFCAB11, EFHB, EFHD1, EGFR, EGLN3, EI24, EID1, ELANE, ELFN2, ELMOD1, ELMOD3, ELOVL4, ELOVL6, ELOVL7, EMID1, EML4, EMP2, EMX1, EMX2, ENDOD1, ENDOU, ENKUR, ENTHD1, ENTPD2, ENTPD6, ENTPD8, EPAS1, EPB41L4B, EPB41L5, EPB42, EPC2, EPGN, EPHX3, EPM2A, EPOP, EPPK1, EPS8L1, ERCC6L, EREG, ERMARD, ESCO2, ESF1, ESPN, ESYT3, ETNK2, ETS2, ETV5, EVL, EXOC3L4, EYA1, EZH2, F10, F2RL1, F2RL3, FAABTP, FABP1, FABP3, FABP4, FADS1, FAM107A, FAM111A, FAM111B, FAM13A, FAM163A, FAM163B, FAM177B, FAM181B, FAM209A, FAM241A, FAM47E-STBD1, FAM50B, FAM78A, FAM8A1, FANCB, FANCG, FANCI, FARSB, FASN, FASTKD1, FAXDC2, FBP1, FBXL22, FBXL3, FBXO21, FBXO31, FBXO36, FBXO41, FBXO43, FBXO9, FCER1G, FCER2, FCGBP, FCHO1, FCMR, FCN2, FCRL1, FCRL2, FCRL3, FCRL4, FCRLA, FCRLB, FERMT3, FERRY3, FEZF2, FFAR2, FGD2, FGF13, FGF2, FGF22, FGFBP1, FGFBP2, FGFBP3, FGFR3, FHDC1, FHL5, FIG4, FIGN, FITM2, FKBP15, FKBP5, FKBP8, FLNC, FLRT3, FMO2, FNBP1, FNBP1L, FNDC10, FOXE3, FOXO4, FOXO6, FOXP3, FPR2, FPR3, FRA10AC1, FRAT2, FREM2, FRY, FST, FSTL3, FTCD, FTH1, FTL, FTSJ3, FUOM, FXYD2, FXYD7, FZD4, FZD6, FZD9, GABARAPL1, GABRA3, GAL3ST2, GALM, GALNS, GALNT13, GALNT15, GALNT17, GALNT18, GAN, GAS1, GATA1, GBGT1, GBP3, GCGR, GDA, GDPD2, GDPGP1, GEMIN5, GEMIN7, GFOD1, GFOD2, GGA1, GGA2, GGT1, GHR, GID4, GINM1, GINS1, GINS2, GIPC2, GJA3, GJC3, GKAP1, GLA, GLB1L2, GLDN, GLI1, GLMP, GM2A, GMIP, GMPPA, GNAI1, GNAZ, GNG5, GNG7, GNGT2, GNPTAB, GOLGA4, GOLGA6D, GP1BB, GP9, GPAM, GPATCH11, GPATCH4, GPC3, GPD1L, GPHA2, GPI, GPM6B, GPR12, GPR132, GPR146, GPR150, GPR160, GPR17, GPR174, GPR18, GPR20, GPR21, GPR25, GPR27, GPR4, GPR65, GPRC5C, GPRC5D, GPSM3, GPT, GPT2, GRAPL, GRB2, GRB7, GREM2, GRHL1, GRHL3, GRK1, GRK6, GRM1, GRM7, GSAP, GSN, GSS, GTF2A1L, GTF2E1, GTF3A, GTSF1L, GYPB, GYS2, HABP4, HAGHL, HAL, HAMP, HAO1, HAPLN2, HASPIN, HAVCR2, HBD, HBG1, HBG2, HBM, HBQ1, HBZ, HCAR2, HCN4, HCRTR2, HCST, HDAC10, HEBP2, HEMGN, HENMT1, HES2, HES7, HEY1, HHATL, HIF3A, HIGD2A, HJURP, HK3, HLA-DMA, HLA-DOB, HLA-DQB1, HLA-DRB1, HLA-DRB5, HLA-G, HMGN1, HMGN5, HMX1, HNMT, HOGA1, HOOK2, HOPX, HORMAD2, HOXA7, HOXB2, HPGD, HPS3, HPS5, HRC, HRCT1, HRNR, HS3ST1, HS6ST3, HSD17B12, HSD17B13, HSD17B6, HSF5, HSP90AB1, HSPA4L, HSPB6, HSPB7, HSPB8, HTR3A, HTR4, HVCN1, HYCC2, IBSP, IDH2, IFIT1B, IFITM5, IFNGR2, IFNL1, IFRD1, IFT25, IFT38, IFT54, IFT88, IGF2BP3, IGFBP1, IGFBP3, IGFBP6, IGFLR1, IGSF3, IGSF6, IKBKE, IKZF1, IKZF3, IL11, IL12RB1, IL16, IL17D, IL17RC, IL17RE, IL18RAP, IL1R2, IL20RA, IL22RA1, IL23A, IL24, IL26, IL27RA, IL4I1, IL9R, IMPDH1, INAFM1, INAVA, INHBB, INMT, INPP5A, INPP5D, INSM1, INSR, INTS6L, IPO5, IRAG1, IRF5, IRF6, IRF8, IRS2, IRX3, ISYNA1, ITGA1, ITGA2B, ITGA3, ITGA7, ITGA8, ITGAL, ITGAM, ITGB2, ITGB3, ITGB7, ITIH3, ITK, ITPKC, ITPRID2, IZUMO1R, JADE1, JAKMIP2, JAM3, JOSD2, JPH2, JPH4, JUP, KANK1, KANK2, KATNA1, KBTBD13, KBTBD8, KCNA5, KCNAB1, KCNAB2, KCNAB3, KCNF1, KCNG3, KCNIP3, KCNK7, KCNQ2, KCTD17, KCTD4, KDM2B, KDR, KHDRBS2, KIAA0408, KIAA1191, KIAA1614, KIAA1671, KIF15, KIF1C, KIF21A, KIF6, KIFC1, KIR2DL4, KLC2, KLC3, KLF1, KLF14, KLF16, KLF5, KLF9, KLHL21, KLHL29, KLHL30, KLHL38, KLHL6, KLK10, KLRB1, KMO, KNL1, KRT18, KRT222, KRT23, KRT25, KRT4, KRTAP16-1, KSR2, LACTB, LAIR1, LAMA2, LAMA3, LAMC3, LCN2, LCN8, LCNL1, LDB3, LDLRAD2, LDLRAD3, LENEP, LEPR, LEPROTL1, LGALS12, LGALS2, LGALS9, LGALS9B, LGALSL, LGI4, LHX6, LHX8, LIFR, LIG1, LILRB4, LIMCH1, LIMD2, LIME1, LIMK1, LIMS2, LIN52, LIN7A, LINC02210-CRHR1, LINGO3, LIPE, LKAAEAR1, LMAN2, LMNTD2, LMO3, LMOD1, LMTK1, LOXHD1, LPL, LPO, LPP, LPXN, LRCH4, LRFN2, LRG1, LRP4, LRR1, LRRC1, LRRC49, LRRC61, LRRD1, LRRIQ1, LRRK1, LSMEM1, LSMEM2, LST1, LTA, LTA4H, LTB4R, LTB4R2, LTBP4, LTF, LTV1, LURAP1L, LY6G6F, LY75, LY86, LY9, LYPD2, LYPD3, LYPD5, LYPD8, LYRM7, LYSET, LYVE1, LYZ, LZTS3, M6PR, MAB21L1, MACROD1, MAD1L1, MAD2L1, MAFB, MAFF, MAGI1, MAGI2, MANBA, MANSC1, MAOA, MAP1B, MAP1S, MAP2, MAP3K1, MAP3K15, MAP3K19, MAP3K7CL, MAP4K1, MAP9, MAPK14, MAPK4, MAPKAPK3, MAPT, MATK, MBLAC2, MC1R, MCAM, MCC, MCF2L, MCF2L2, MCM10, MCM5, MCOLN1, MCRIP2, MCUB, MDGA2, ME2, MEGF9, MEI1, MEOX1, MESP1, MFAP3L, MFAP4, MFHAS1, MFSD1, MFSD2B, MGAM, MGARP, MGAT4A, MGLL, MGME1, MGST1, MIA2, MICU3, MID2, MIF, MILR1, MIMS2, MINDY1, MINDY2, MISO1, MKRN2, MLXIPL, MMP11, MMP12, MMP23B, MMP27, MMP8, MMP9, MMRN2, MOB1A, MOCS1, MPHOSPH10, MPHOSPH9, MPIG6B, MPP7, MPRIP, MPV17, MPZ, MPZL3, MR1, MRAP2, MRFAP1, MRFAP1L1, MRO, MRPL49, MRTFB, MS4A1, MSLN, MSR1, MSRB3, MSTN, MT1F, MT1G, MT1H, MTCH2, MTFP1, MTFR2, MTMR14, MTURN, MTUS1, MUSTN1, MUTYH, MXI1, MXRA7, MYBPC2, MYD88, MYEOV, MYF6, MYH11, MYH6, MYL4, MYL9, MYLK, MYMK, MYMX, MYO1G, MYO5C, MYO7A, MYO9B, MYOC, MYOCD, MYOM1, MYORG, MYOT, MYOZ1, MYOZ2, NAA40, NAA60, NAGK, NAGPA, NAP1L5, NCAM1, NCAPD2, NCAPH, NCCRP1, NCEH1, NCKAP1, NCKAP1L, NCOA1, NCR3, NDOR1, NDRG2, NDST2, NDST3, NDUFA3, NECAB2, NECAP2, NEDD8-MDP1, NEFH, NEFL, NEFM, NEGR1, NEK10, NES, NEXN, NF1, NFE2, NFIC, NFKBID, NFKBIE, NGFR, NHLRC3, NICOL1, NIPSNAP3B, NKX2-5, NKX6-1, NLE1, NLGN1, NLRC3, NLRP10, NMT2, NNAT, NOD2, NOG, NOL9, NOPCHAP1, NOS1AP, NOVA1, NPAS4, NPC1L1, NPC2, NPL, NPNT, NPR1, NR1H3, NR2F2, NR5A2, NRGN, NSD2, NSUN6, NTF3, NTRK2, NTRK3, NUDT14, NUDT4, NUP210, NUP210L, NUP62, NUP62CL, NUP93, NUSAP1, NXPE4, OAS1, OAZ3, OCA2, OCM, OCSTAMP, OIP5, OLAH, OLFM1, OLFM2, OLR1, OPN3, OR10G4, OR2B6, OR2L3, OR2V1, OR6C75, ORMDL2, OSBP2, OSBPL6, OSBPL7, OSCAR, OSR1, OTOA, OTOF, OTUB2, OTUD1, OTULIN, OVCH2, OXGR1, OXNAD1, P2RX4, P2RX5, P2RY10, P2RY14, P2RY4, P3H2, PA2G4, PADI4, PAFAH1B3, PALMD, PAMR1, PAOX, PAQR4, PAQR5, PARD3B, PARP1, PARP11, PARP12, PARP15, PARVG, PASK, PATL2, PAX5, PAXX, PBX4, PC, PCARE, PCDH1, PCDH20, PCDH8, PCDHA12, PCDHA5, PCDHB4, PCDHGA1, PCED1B, PCK2, PCLAF, PCP4L1, PCSK2, PCSK9, PCYT1B, PDCD1LG2, PDCD7, PDE10A, PDE1B, PDE2A, PDE3A, PDE4C, PDE5A, PDE6B, PDK4, PDP1, PDP2, PDZD4, PDZD7, PDZK1IP1, PDZRN4, PEG3, PELP1, PENK, PERP, PF4V1, PFN1, PGAM2, PGBD5, PGK1, PGLYRP1, PGM5, PGPEP1L, PGR, PGRMC1, PHACTR3, PHLDA3, PHOSPHO1, PI4KA, PID1, PIGB, PIGF, PIK3AP1, PIK3CG, PIK3R6, PILRA, PINK1, PITPNM1, PIWIL1, PKMYT1, PKP2, PKP4, PLA2G10, PLA2G1B, PLA2G2D, PLA2G4E, PLBD1, PLCB2, PLCD3, PLCG2, PLCXD3, PLD4, PLD5, PLEKHG6, PLEKHH3, PLEKHM3, PLEKHO2, PLIN5, PLK3, PLK4, PLLP, PLN, PLPP2, PLPP3, PLS3, PMFBP1, PMP2, PNMA3, PNMA5, PNMT, PNPLA1, PNPLA2, PNPLA3, PNPLA6, POC1A, POF1B, POLA2, POLD1, POLD4, POLR2C, POLR2J2, PON3, POPDC1, POU2F2, POU3F3, POU6F1, PPDPFL, PPFIA2, PPIL2, PPIP5K2, PPL, PPM1M, PPP1R12B, PPP1R14A, PPP1R1B, PPP1R3D, PPP1R8, PPP1R9A, PPP2CB, PPP2R2A, PPP2R5A, PRDM11, PRIM1, PRIMA1, PRIMPOL, PRKAA2, PRKAR1B, PRKG1, PRMT5, PROK2, PROKR1, PRPF6, PRPH, PRR11, PRR5, PRR9, PRRG1, PRRG4, PRSS2, PRSS21, PRSS36, PRSS50, PRSS8, PRUNE1, PRX, PRXL2A, PSD4, PSENEN, PSG4, PTCH1, PTCHD1, PTEN, PTGER3, PTK6, PTPN5, PTPN6, PTPN7, PTPRCAP, PTPRK, PTPRO, PTPRU, PTPRZ1, PTTG1, PTX3, PUDP, PUS7, PVALB, PVRIG, PYCARD, PYDC1, PYHIN1, RAB11FIP3, RAB20, RAB33B, RAB42, RAB4B, RAB5B, RAB8A, RAB8B, RAB9B, RABL2B, RAD51, RAD51AP1, RAD51C, RAET1L, RAI2, RALBP1, RALGPS2, RAP1GAP, RASA2, RASGEF1B, RASGRF1, RASGRP3, RASL10B, RASL12, RASSF4, RASSF8, RBL1, RBM24, RBM27, RBM45, RBM47, RBMS3, RBP7, RBPMS, RBPMS2, RCAN2, RCBTB1, RCBTB2, RCL1, RCSD1, RDH12, RDM1, REC8, RECQL4, REEP1, REEP2, RERGL, RFC4, RFX5, RGPD4, RGS18, RGS2, RGS6, RGS7BP, RGSL1, RHAG, RHBDF2, RHNO1, RHOB, RHOF, RILPL1, RIMS3, RIN3, RIOX1, RLIG1, RMI2, RMND5A, RNASE4, RNASE6, RNASEH2B, RNASEK, RNASET2, RND2, RNF11, RNF145, RNF150, RNF157, RNF166, RNF180, RNF208, RNF213, RNF223, RNF227, RNF32, RNF39, ROBO4, ROGDI, ROPN1L, RORB, RPGR, RPL22L1, RPL28, RPRM, RPS10-NUDT3, RPS6KA2, RPTN, RRAD, RRM2, RRS1, RSF1, RSPH10B2, RTKN2, RTL1, RTP5, RUBCNL, RUFY4, RUMY2, RXFP1, RXRG, S100A1, S100A11, S100A12, S100B, S100P, S100PBP, S1PR1, SAAL1, SACK1A, SALL4, SAMD4B, SAMHD1, SARS2, SASH3, SBDS, SBSPON, SCAMP2, SCD, SCFD1, SCIMP, SCMH1, SCN7A, SCNN1A, SCNN1G, SCUBE3, SDC3, SDC4, SDCBP2, SDS, SEBOX, SEC14L5, SEC61G, SERINC2, SERPIND1, SFI1, SFRP5, SFTPB, SFXN5, SGO1, SGSM3, SH3BGR, SH3BGRL2, SH3BP1, SH3BP5, SH3GL1, SH3GLB2, SH3RF2, SH3TC2, SHCBP1, SHISA3, SHISA6, SHISA7, SHISA8, SHISAL2A, SHISAL2B, SHROOM3, SIDT1, SIGLEC15, SIK2, SIPA1, SIRPG, SIT1, SIX5, SKA3, SKAP1, SLAMF6, SLAMF9, SLC10A6, SLC11A1, SLC12A1, SLC12A8, SLC13A5, SLC14A2, SLC15A1, SLC16A12, SLC19A3, SLC1A5, SLC1A6, SLC20A2, SLC22A3, SLC23A1, SLC25A14, SLC25A19, SLC25A24, SLC25A35, SLC25A37, SLC25A45, SLC28A3, SLC29A1, SLC29A3, SLC2A4, SLC2A9, SLC31A1, SLC31A2, SLC33A2, SLC35D2, SLC35F1, SLC35G2, SLC36A1, SLC37A1, SLC38A6, SLC38A7, SLC39A11, SLC39A2, SLC39A4, SLC46A3, SLC47A1, SLC47A2, SLC4A1, SLC5A9, SLC6A12, SLC6A17, SLC6A20, SLC6A8, SLC6A9, SLC7A7, SLC9A7, SLC9B2, SLF2, SLFN12L, SLITRK2, SLMAP, SLX1A, SMAD9, SMARCAL1, SMARCD2, SMCO4, SMIM10, SMIM10L2B, SMIM32, SMIM35, SMIM5, SMKR1, SMS, SMTN, SNAI3, SNAPC1, SNCA, SNCG, SNTA1, SNX14, SNX2, SNX20, SNX22, SNX24, SOAT1, SOBP, SOCS1, SOCS7, SOD3, SORBS2, SOST, SOX10, SOX13, SOX15, SOX2, SP140, SP5, SP6, SPAAR, SPAG5, SPARCL1, SPATA12, SPATA21, SPATA6L, SPC24, SPC25, SPEF1, SPEG, SPIB, SPINK1, SPINK5, SPNS1, SPOCK2, SPP1, SPRING1, SPRR2F, SPRY1, SPRY2, SPRY4, SRF, SRGAP3, SRY, SSH3, SSPN, SSR3, SSRP1, SSTR1, ST14, ST3GAL5, ST8SIA1, STAC3, STAG3, STAP1, STAT2, STIMATE, STMN1, STOX1, STRADB, STRBP, STX19, SULT1B1, SULT1E1, SURF6, SUSD1, SUSD2, SUSD3, SUSD5, SVEP1, SYBU, SYK, SYN2, SYNGR3, SYNGR4, SYNM, SYNRG, SYTL4, TACC1, TACR1, TACSTD2, TAF10, TAF3, TAGLN, TAL1, TANC1, TAOK3, TAPBP, TAPBPL, TARBP1, TBC1D10C, TBC1D16, TBC1D2, TBKBP1, TBL1XR1, TCF19, TCF21, TCF3, TCF7, TCF7L2, TCL1A, TCL1B, TDP1, TDRD5, TEAD3, TECTB, TEDC2, TENM2, TENT5B, TERF1, TESC, TEX14, TF, TFAP4, TFPT, TGFBR2, TGFBR3, TGFBR3L, TGM1, TGM3, TGM5, THEMIS2, THRA, THRB, THSD4, TIFA, TIFAB, TIGD4, TIGIT, TIMELESS, TIMP4, TIPE2, TJP1, TJP2, TK1, TLE2, TLN2, TLR10, TLR5, TM4SF18, TM6SF1, TM7SF2, TMC1, TMC5, TMC6, TMC8, TMEM106A, TMEM107, TMEM130, TMEM132C, TMEM156, TMEM200B, TMEM204, TMEM215, TMEM229B, TMEM234, TMEM239, TMEM243, TMEM25, TMEM252, TMEM255A, TMEM258, TMEM35A, TMEM40, TMEM51, TMEM62, TMIGD2, TMOD1, TMPPE, TMPRSS13, TMPRSS4, TMPRSS6, TMPRSS9, TMSB10, TMT1B, TMUB1, TNF, TNFRSF10C, TNFRSF13B, TNFRSF13C, TNFRSF14, TNFSF13, TNIK, TNNC1, TNNC2, TNNT1, TNNT2, TNNT3, TNS2, TOP2A, TOR2A, TPI1, TPM2, TPP2, TPRG1, TPRG1L, TPST2, TRABD, TRABD2B, TRADD, TRAF1, TRAF3, TRAF3IP3, TRAF5, TRAK2, TRAPPC1, TRARG1, TRDN, TRERF1, TREX2, TRH, TRIM10, TRIM29, TRIM34, TRIM46, TRIM58, TRIM75, TRIOBP, TRMT61A, TRNP1, TROAP, TRPV2, TRUB2, TSC22D1, TSC22D3, TSKU, TSLIG1, TSPAN33, TSPAN6, TSPAN8, TTBK1, TTC21A, TTC24, TTC31, TTC36, TTC7A, TTPAL, TUBA3D, TUBA8, TUBB1, TUBGCP2, TULP3, TVP23A, TWIST2, TXK, TXNIP, TXNL4A, TXNRD2, TYMS, TYRO3, TYROBP, U2AF1, U2AF1L4, UBA2, UBA7, UBAP1, UBASH3A, UBE2C, UBE2S, UBE2T, UBE3D, UCP2, UGT1A7, UMAD1, UNC13D, UNC45A, UNC5A, UPK1B, USP3, USP50, USP54, UTF1, VAC14, VAMP2, VAMP8, VAPB, VAV1, VCL, VEGFD, VENTX, VGF, VIL1, VIPR1, VIT, VKORC1L1, VMA21, VMO1, VPREB3, VPS16, VPS35L, VPS8, VSTM2A, VWA5B1, VWCE, VWF, WASL, WDFY4, WDR11, WDR38, WDR49, WFS1, WIPF1, WIPF3, WIZ, WNT11, WNT16, WNT3, WNT6, WNT9B, WRAP53, WSB2, WTIP, WWC1, XCL2, XDH, XG, XK, XKR3, XKR4, YBX2, YDJC, YES1, YIF1B, YOD1, YPEL2, ZAP70, ZAR1, ZAR1L, ZBTB16, ZBTB32, ZBTB47, ZBTB8A, ZC3H12D, ZC3H13, ZCCHC12, ZDHHC12, ZDHHC24, ZDHHC9, ZFP28, ZFPM2, ZFYVE16, ZFYVE28, ZGLP1, ZHX3, ZIK1, ZMYND15, ZNF101, ZNF143, ZNF155, ZNF213, ZNF296, ZNF366, ZNF473, ZNF480, ZNF502, ZNF536, ZNF544, ZNF569, ZNF584, ZNF611, ZNF664, ZNF680, ZNF69, ZNF704, ZNF706, ZNF729, ZNF823, ZNF831, ZNF844, ZNF850, ZNHIT6, ZNRF3, ZPLD1, ZRANB1, ZSWIM6, ZWINT

Column: 41467_2025_60987_MOESM6_ESM.xlsx-Figure_4d_-_STRAP_cluster_1-Gene
Genes (983): AAMP, ABHD17A, ACAA2, ACO2, ACP1, ACTR1A, ACTR1B, ADH5, ADI1, ADIPOR1, ADIRF, ADRM1, AGPAT1, AGPAT2, AHCY, AHSA1, AIDA, AIP, AK1, AK2, AKAP9, AKR1B1, AKT1, AKT1S1, ALDH2, ALDOA, ALKBH5, ANAPC11, ANAPC16, ANAPC5, ANKRD12, ANP32B, ANXA1, ANXA11, ANXA4, ANXA7, AP2M1, AP2S1, AP3S1, APEX1, APH1A, APRT, ARAF, ARF1, ARF5, ARL1, ARL2, ARL2BP, ARL5A, ARL6IP4, ARL6IP5, ARL8B, ARLN, ARPC1A, ARPC2, ARPC4, ASS1, ATF4, ATG3, ATP5F1A, ATP5F1B, ATP5F1C, ATP5F1D, ATP5F1E, ATP5IF1, ATP5MC2, ATP5MC3, ATP5MF, ATP5MG, ATP5MK, ATP5PB, ATP5PD, ATP5PF, ATP5PO, ATP6V0E1, ATP6V1E1, ATP6V1F, ATP6V1G1, ATRAID, ATXN10, AUP1, AURKAIP1, B4GALT2, BACC1, BAG1, BANF1, BCKDK, BCL2L1, BECN1, BEX3, BIN1, BLOC1S1, BLVRA, BLVRB, BNIP3L, BRD7, BRI3, BRK1, BTBD1, BTBD2, BTF3, BTG1, BUB3, BUD23, C11orf58, C11orf96, C12orf57, C18orf32, C19orf53, C1QBP, C9orf78, CALHM2, CALM1, CALM2, CALM3, CAMLG, CAPNS1, CAPZA2, CAVIN3, CBR1, CBX3, CCDC124, CCDC85B, CCL14, CCM2, CCNI, CCNY, CCT2, CCT3, CCT4, CCT6A, CCT7, CCT8, CCZ1, CD2BP2, CD81, CD99, CDC37, CDIPT, CDK16, CDK2AP1, CDK4, CEBPA, CEBPD, CHCHD2, CHLSN, CHMP1A, CHMP1B, CHMP2A, CHMP3, CHMP4B, CHMP5, CHURC1, CIAO1, CIB1, CIRBP, CITED2, CIZ1, CLEC3B, CLIC2, CLTA, CLTB, CMPK1, CNBP, CNIH1, CNOT7, CNOT8, COPE, COPS2, COPS6, COPS7A, COPZ1, COPZ2, COX4I1, COX5A, COX5B, COX6A1, COX6B1, COX6C, COX7A2, COX7A2L, COX7C, COX8A, COXFA4, CPNE2, CRAT, CRIP1, CRTAP, CRYL1, CSNK2B, CSRP1, CST3, CTBP1, CTBP2, CTDNEP1, CTDSP1, CTHRC1, CUTA, CYB5B, CYC1, CYCS, DAD1, DAP, DAP3, DAZAP1, DBI, DCAF11, DCAF6, DCTD, DCTN2, DCTN3, DDAH2, DDX18, DDX39B, DEGS1, DEK, DHRS3, DHRS7, DNAJA2, DNAJB1, DNAJB6, DNAJC7, DNAJC8, DR1, DRAP1, DSTN, DUSP1, DUSP22, DUSP3, DYNC1I2, DYNLL1, DYNLRB1, ECH1, ECHS1, EDF1, EEF1A1, EEF1B2, EEF1D, EEF1G, EEF2, EFEMP2, EGLN2, EI24, EID1, EIF1, EIF1AX, EIF2A, EIF2S1, EIF2S2, EIF2S3, EIF3D, EIF3E, EIF3F, EIF3G, EIF3H, EIF3I, EIF3J, EIF3K, EIF3L, EIF3M, EIF4A2, EIF4B, EIF4E2, EIF5A, EIF6, ELOB, ELOVL1, EMC3, EMC4, EMC7, ENO3, ENSA, ENY2, EPN1, ERGIC3, ERH, ERP29, ESD, ETF1, ETFA, ETFB, EVL, FABP5, FAM32A, FAM50A, FAM89B, FAU, FBL, FBXL5, FBXO7, FBXW5, FDFT1, FDPS, FEZ2, FIS1, FKBP1A, FKBP2, FKBP8, FLOT1, FNTA, FUNDC2, FXR1, FXYD6, G0S2, GABARAP, GABARAPL2, GAPDH, GDE1, GDI2, GHITM, GID8, GIMAP7, GINM1, GIPC1, GLO1, GLRX, GLTP, GNAS, GNB2, GNG10, GNG11, GNG5, GNPTG, GOLGA7, GPAA1, GPBP1L1, GPS1, GPX3, GPX4, GRHPR, GRSF1, GSK3A, GSTK1, GSTP1, GTF2F1, GTF3A, GUCD1, GUK1, GYPC, HADHA, HADHB, HDGF, HIGD1A, HIGD2A, HINT1, HMG20B, HMGB1, HMGN1, HMGN2, HNMT, HNRNPA1, HNRNPAB, HNRNPC, HNRNPDL, HNRNPL, HSBP1, HSD17B11, HSF1, HSPB1, ID1, ID2, ID3, IDH2, IFITM1, IFITM2, IFITM3, ILF2, ILK, IMP3, IMPDH2, ISCU, ISG15, ITGB1BP1, ITM2B, JDP2, JMJD8, JTB, JUND, KDELR1, KEAP1, KIAA1191, KIAA2013, KLHDC3, KRT10, KRTCAP2, KXD1, LAMTOR1, LAMTOR4, LAMTOR5, LDHB, LGALS1, LGALS3, LOC102724023, LRRC41, LSM4, LTAP1, LUC7L3, LYPLA1, MAF1, MAP1LC3B, MAP2K2, MAP2K3, MAPK3, MAPKAP1, MAX, MAZ, MBD2, MBD3, MCRIP1, MDH1, MDH2, METAP2, METTL9, MGAT4B, MGP, MGST3, MID1IP1, MIF, MIMS2, MLF2, MMADHC, MORF4L1, MORF4L2, MPG, MRFAP1, MRFAP1L1, MRPL20, MRPL3, MRPL51, MT-ATP6, MT-ATP8, MT-CO1, MT-CO2, MT-CO3, MT-CYB, MT-ND1, MT-ND2, MT-ND3, MT-ND4, MT-ND4L, MT-ND5, MT-ND6, MT1E, MT1X, MTCH1, MTCH2, MXD4, MYL12A, MYL12B, MYL6, MZT2B, NAA20, NACA, NAP1L1, NAP1L4, NAPA, NBPF19, NCBP2, NDFIP1, NDUFA1, NDUFA10, NDUFA11, NDUFA13, NDUFA5, NDUFA6, NDUFAF3, NDUFB10, NDUFB11, NDUFB2, NDUFB4, NDUFB5, NDUFB7, NDUFB8, NDUFB9, NDUFC2, NDUFS2, NDUFS5, NDUFS6, NDUFS7, NDUFV1, NDUFV2, NEDD8, NELFB, NENF, NFE2L2, NGRN, NHP2, NINJ1, NME2, NNMT, NOP53, NPM1, NR1H2, NSA2, NSFL1C, NTAN1, NUDC, NUDT16, NUPR1, NUTF2, OAF, OAZ1, OAZ2, OCIAD1, ODC1, OPTN, OST4, OSTC, OTUB1, OXA1L, PA2G4, PABPC4, PABPN1, PACS2, PAIP1, PAIP2, PARK7, PARVB, PCBP1, PCBP2, PCMT1, PCNP, PDAP1, PDLIM1, PDLIM3, PDLIM7, PEBP1, PEF1, PFDN5, PGLS, PHB1, PHB2, PHPT1, PIM3, PKIG, PKN1, PLAC9, PLP2, PNISR, PNRC1, PNRC2, POLDIP2, POLR1D, POLR2E, POLR2L, POMP, PPA1, PPDPF, PPIA, PPM1G, PPP1CA, PPP1CC, PPP1R14B, PPP1R15A, PPP2CA, PPP2R1A, PPP2R5C, PPP4C, PPP6C, PRDX2, PRDX3, PRDX5, PRDX6, PRELID1, PRMT1, PRMT2, PROCR, PRPF19, PRR13, PSMA1, PSMA2, PSMA3, PSMA4, PSMA5, PSMA6, PSMA7, PSMB1, PSMB2, PSMB3, PSMB4, PSMB5, PSMB6, PSMB7, PSMC1, PSMC2, PSMC3, PSMC4, PSMC5, PSMD13, PSMD3, PSMD4, PSMD7, PSMD8, PSME1, PSMF1, PTGES3, PTMA, PTMS, PTP4A2, PTP4A3, PUF60, PXDC1, PYCARD, PYURF, R3HDM4, RAB11A, RAB11B, RAB13, RAB18, RAB1B, RAB2A, RAB34, RAB7A, RABAC1, RABL6, RAC1, RACK1, RAD23A, RAF1, RALY, RAMP2, RAN, RAP1A, RARRES2, RBBP7, RBCK1, RBM3, RBM4, RBM42, RBM8A, RBMX, RBX1, REEP5, RER1, REXO2, RGCC, RHBDD2, RHEB, RHOA, RHOC, RHOQ, RNASEK, RNF10, RNF114, RNF167, RNF187, RNF220, RNF7, RNPS1, RPL10, RPL10A, RPL11, RPL12, RPL13, RPL13A, RPL14, RPL15, RPL17, RPL18, RPL18A, RPL19, RPL21, RPL22, RPL23, RPL23A, RPL24, RPL26, RPL27, RPL27A, RPL28, RPL29, RPL3, RPL30, RPL31, RPL32, RPL34, RPL35, RPL35A, RPL36, RPL36A, RPL36AL, RPL37, RPL37A, RPL38, RPL39, RPL4, RPL41, RPL5, RPL6, RPL7, RPL7A, RPL7L1, RPL8, RPL9, RPLP0, RPLP1, RPLP2, RPS10, RPS11, RPS12, RPS13, RPS14, RPS15, RPS15A, RPS16, RPS17, RPS18, RPS19, RPS2, RPS20, RPS21, RPS23, RPS24, RPS25, RPS26, RPS27, RPS27A, RPS27L, RPS28, RPS29, RPS3, RPS3A, RPS4X, RPS5, RPS6, RPS7, RPS8, RPS9, RPSA, RRAGA, RRAS, RSL1D1, RSL24D1, RSU1, RTCB, RTF2, RTL8C, RTN3, RTRAF, RWDD1, S100A10, S100A13, S100A16, S100A4, S100A6, SAE1, SAP18, SAR1B, SBDS, SCAND1, SCP2, SCYL1, SDHC, SDHD, SEC11A, SEC13, SEC61B, SEC61G, SELENOF, SELENOM, SELENOP, SELENOS, SELENOW, SEM1, SEPHS2, SERF2, SERP1, SERPINB6, SERPINF1, SET, SETD3, SF3B5, SGTA, SH3BGRL, SH3GLB1, SHMT2, SIRT2, SKP1, SLC25A1, SLC25A11, SLC25A3, SLC25A39, SLC25A5, SLC25A6, SLC2A4RG, SLU7, SMAD2, SMARCB1, SMARCD2, SMARCE1, SNF8, SNRPB, SNRPD2, SNRPN, SNU13, SNX17, SNX3, SNX5, SOD1, SPATS2L, SPCS1, SPG21, SPOP, SPTSSA, SQSTM1, SRI, SRM, SRP14, SRP68, SRP72, SRP9, SRRM1, SRSF11, SRSF3, SRSF5, SRSF7, SRSF9, SSB, SSBP4, SSR2, SSU72, ST13, ST6GALNAC6, STK11, STK24, STK25, STMP1, STOML2, STRAP, STUB1, STX12, STX4, STX7, SUB1, SUCLG2, SUMF2, SUMO1, SUMO2, SUMO3, SUPT4H1, SYF2, SZRD1, TADA3, TAF10, TALDO1, TAX1BP1, TAX1BP3, TBCA, TBCB, TCEAL4, TCF25, TCP1, TECR, TFDP1, TINF2, TKT, TMA7, TMBIM4, TMCO1, TMED2, TMED4, TMEM147, TMEM14B, TMEM14C, TMEM167A, TMEM167B, TMEM183A, TMEM219, TMEM230, TMEM250, TMEM258, TMEM45A, TMEM50A, TMEM59, TMEM9B, TMSB10, TMSB4X, TMX2, TNFSF12, TNIP1, TNNI2, TNNT1, TOMM20, TOMM6, TOMM7, TPD52L2, TPI1, TPM2, TPPP3, TPSB2, TPT1, TRA2B, TRAF7, TRAPPC1, TRAPPC5, TRIP6, TRIR, TRMT112, TSPO, TUBA1A, TUBB2A, TUBB4B, TUBB6, TUFM, TXN, TXN2, TXNL1, TXNL4A, UBA52, UBAC2, UBAP1, UBB, UBC, UBE2A, UBE2B, UBE2D2, UBE2D3, UBE2E1, UBE2E3, UBE2I, UBE2L3, UBE2N, UBE2Q1, UBE2Q2, UBE2R2, UBE2V1, UBL5, UBXN1, UBXN6, UFC1, UFM1, UGP2, UQCR11, UQCRB, UQCRC1, UQCRC2, UQCRH, UQCRQ, URM1, UROD, USF2, VAMP3, VAMP5, VAPA, VDAC1, VDAC2, VDAC3, VEGFB, VIM, VPS26A, VPS26B, VPS28, VPS29, VPS4A, VPS51, VTI1B, WBP2, WDR13, WDR45B, WDR83OS, WIPI2, WSB2, WTAP, XRCC6, YBX1, YBX3, YIF1A, YIPF2, YIPF3, YIPF4, YIPF5, YPEL3, YPEL5, YWHAE, YWHAQ, ZC3H15, ZDHHC3, ZFAND5, ZFAND6, ZMAT2, ZNF358, ZNF706, ZNHIT1
